Paper: PMC10265985 (part 24 of 28)
Gene lists read by software from the paper's tables and supplementary files (Rummagene). Names were converted to human gene symbols, whatever the organism studied; row order is not kept.

Column: pnas.2300052120.sd12.xlsx-Interneuron_II-GeneId
Caption: Dataset S12 (XLSX)  Click here for additional data file
Genes (389): INSYN2B, PRNP, MYT1L, ATOSA, HSPA1A, TRPM3, NGRN, TCHP, RPS23, OSBPL1A, ARL4C, CALM1, SEZ6L, LIMK2, CCDC85B, PTMS, TAFA2, TOMM20, NALCN, DCAF5, TOM1L1, GHR, MIB1, CKB, EIF1, HNRNPU, CYCS, PREX2, RPS15, RPL18, NDUFB2, RPL19, UBE2D3, HOMER3, FRMPD4, MRPS6, HSP90AB1, CACYBP, DDX24, CFAP92, SSH1, SYN3, CALM2, ATP6V0E2, PHF3, TM2D3, BASP1, DYNC2H1, RPS27, PRKG1, MRTFB, RPS25, SYNE1, NKTR, CTNND1, FKBP4, UBC, GPR75-ASB3, MMP24OS, HSD17B12, SLCO3A1, MGAT5, CKAP5, SSB, TUBB3, NOS1AP, AHNAK, SORBS1, PPID, HMGN1, ATP5F1B, TPCN1, ZBTB16, ZNF875, ABLIM3, ACTB, RPL17, RPL29, SYN2, YWHAH, BNIP3L, HIBCH, DNAJB1, AHCTF1, POLR1C, HLA-DPB1, RETREG2, ATP5PO, HSPA4, CADM2, BEX2, MICOS10, EEF1G, GRID1, HSPB1, RPL32, LRRC4C, LAPTM4B, NUDC, RELCH, THRB, RPL37A, BACE2, ZNF638, OMG, AOPEP, STXBP5L, STRADB, HSP90AA1, PGK1, SEPTIN11, INPP4B, FRMD4A, RPL23, SGTB, PTPRM, GALNT14, NBEA, NALF1, TCERG1L, ATP5PF, DOP1A, MAGI2, TCF4, CAP2, GPHRB, KTN1, RPL22, VWC2L, KIAA1958, RPL38, ANKRD30BL, SH3KBP1, SYNC, RPS12, MAGI1, DGKH, MYRFL, LUC7L2, FERMT3, MOB4, SORBS2, CNTLN, RPS4X, MYO16, NACA, NDUFS7, CEP112, SLC35F4, APP, ANGPT2, MORC4, RPL37, IFNGR2, ENOX1, ATP5MK, CHORDC1, LRRN2, ATP6V0C, CCT4, RPL36, GABRB1, AGBL4, CERS6, ADNP2, COX7C, PELI2, CFL1, ZNF609, ZFPM2, PWWP3A, HOOK2, ARMCX5-GPRASP2, TMEM267, SUSD4, NTNG1, HSPA9, GNAL, SPOCK1, ADAM17, EFCAB13, RPL26, SEPTIN6, KAT6B, GRM3, TRIO, MAP1LC3A, ATP2C1, RPL6, TLN2, PTEN, NRIP3, SLC3A1, OAZ1, LPIN1, CNPY1, SNAP25, ATP1B1, NDUFB8, C17orf67, MAN1A1, RBFOX1, YWHAQ, PPM1H, ANKRD26, TASOR, SLC35F3, FXR1, OPA1, ARL15, RUNDC3B, UQCR11, NOLC1, CUX1, PLEKHH2, P2RY14, CCDC88A, YWHAG, CACNA2D3, HSPE1, TCP1, RAB11A, RPS28, RPL10, RPL3, RPLP2, SEC62, COX20, RAB3IP, RPL5, TNRC6A, PSPC1, KRT222, CERT1, FTH1, FGF14, CAMK2N2, DHX29, CFAP299, HSPD1, EIF4A2, SLC5A3, BEX3, RPS17, HSPA4L, NEGR1, RHBDL3, TNRC6B, GRIK3, PVALB, CCDC59, TLE5, CDC37, PEBP1, STMN2, ZNF804A, MRTFA, APPL2, RPLP1, DIPK2A, ATP6AP2, GABRB2, RPL24, MAK, UQCRB, DNAJB4, ECHDC2, GALNT17, PDE10A, UBE3A, BBX, DLG2, MYO5B, VCAN, TASOR2, THSD7B, BMERB1, HSPA1B, MIF, SMOC2, SEPTIN3, TIMP3, RPL14, HIKESHI, LAMB1, SPSB3, CSMD1, INSYN2A, DENND2A, OCIAD1, INPP4A, ELOB, PHACTR1, FAM171B, ATP6V1G1, CACNA1B, RPL7A, FBXL14, SCGN, MARCHF1, DCLK1, TPI1, SEC31B, RRAGB, NCK2, PTGES3, DOP1B, EIF5, NR3C1, ARL4A, SKP1, TPT1, TOMM7, PLEKHD1, RPL13A, DNAJA4, EIF2S2, SLC60A2, ADARB2, SERINC1, STMN1, DNAJB6, TARS1, ANKUB1, ZBTB20, OSBPL3, RPL21, SEPTIN7, HSPH1, RTN4, ST13, CEP192, EIF1AX, FAF1, RPL11, TRPC6, WSB1, RPL34, GABARAP, RHOBTB3, RPL15, ETV5, CACNA1C, CRPPA, TMTC2, SCLY, LANCL3, DOCK4, SARAF, CRLF3, UNC13C, SORCS3, RPL28, GRIA4, STXBP5, PDXDC1, FILIP1L, LRATD1, YARS1, CCDC81, KCTD2, RPL41, GPHRA, TMEM167A, MORF4L2, PRDX5, FMR1, BPTF, HSPA8, CALM3, RPRD2, EML5, KIF5C, KCNQ5, DNAJA1, SELENOW, EHBP1, BAZ2B, DIPK1A, STIP1, FAU, SERP1, MTCH1, TENT4B, SIPA1L3, BEX4, DLGAP1, ITPRID2, RPS27A

Column: pnas.2300052120.sd17.xlsx-Oligo-GeneId
Caption: Dataset S17 (XLSX)  Click here for additional data file
Genes (44): ANKUB1, SEPTIN7, CAPN3, GRID2, ZBTB16, NDRG1, RABGEF1, NTM, SPOCK1, CIRBP, SEM1, XPO1, MCF2L, POLR2F, ZFYVE16, SLC38A2, TESK2, LPAR1, AZGP1, SPATA22, SGK1, HIP1R, BCL2, FKBP5, PNISR, UGT8, RTN4, ASPA, PDE1A, ZDHHC11B, KIRREL3, TMEM132C, ZNF652, ZDHHC20, TVP23C, CERCAM, ERBIN, CNTNAP4, SEPTIN4, RFFL, LUC7L2, NCAM2, ABCA6, PLCG2

Column: pnas.2300052120.sd17.xlsx-OPC-GeneId
Caption: Dataset S17 (XLSX)  Click here for additional data file
Genes (8): FOXN2, PHYHIPL, ATRNL1, PLCG2, DGKG, KAT2B, KLRC2, LIFR

Column: pnas.2300052120.sd17.xlsx-Microglia-GeneId
Caption: Dataset S17 (XLSX)  Click here for additional data file
Genes (15): RGS1, DLEU7, CELF2, HLA-DRB5, ARHGAP26, JAZF1, CX3CR1, CLEC7A, LST1, RPS13, OPRM1, ITGAX, FKBP5, P2RY13, APEX1

Column: pnas.2300052120.sd17.xlsx-Interneuron-GeneId
Caption: Dataset S17 (XLSX)  Click here for additional data file
Genes (383): RPL36A, BEX4, NACA, PRDX1, TPT1, ZNF385D, GOLGA8A, RPL13A, PACRG, ABTB3, EIF1B, ZRANB2, SEMA3E, TCEAL2, COX5B, ANKRD11, KIRREL1, NBEA, DIPK2A, GABARAP, LARGE1, SCLT1, ATP6V1G2, CALR, SYN2, BEX3, RPL37A, SNAP91, RPS3A, ESRRG, NDUFA13, TLE5, GALNT18, HOMER3, CCDC88A, DRC11, LDHA, RTN4, EIF1, RORA, RPL7, CEP290, ELAVL3, HINT1, RPS18, NDUFS5, PKM, ADARB2, C18orf32, RPL17, NDUFB8, STXBP5, INPP4A, RPL10A, LONRF3, NOS1AP, CKB, HMGN1, EEF1G, HSPA8, NDUFC1, HS6ST2, GABRD, RPS8, CLSTN2, POLR2J3, UQCR10, RPS26, ATP5F1E, RPL8, INPP4B, SEPTIN7, CRADD, MYO16, RPL22, RPL19, C9orf72, FAM107B, HNRNPH1, TMEM63C, MTMR4, VSNL1, PTMS, SARAF, TAGLN3, FILIP1L, RPL30, PPDPF, ARHGAP26, ATP1A3, PLEKHO1, RPL6, AGBL4, SHISA8, TMA7, PGP, BEX2, RAPGEF6, DLGAP1, NDUFB2, PWWP3A, KCNK1, CDC42, TUBB3, RPS6KA3, SEZ6L2, RPS15, GALNTL6, SERBP1, SEM1, ERLEC1, RPL38, UBA52, ZNF423, CYCS, PRDX2, PDE9A, ATP6V1E1, SOD1, YWHAH, RPS13, ATP6V0B, SRP14, MMP16, RPS12, RPL28, TSTD3P, TCF25, HNRNPA2B1, ZBTB20, SLC60A2, RPL18A, RPL29, HSP90AB1, CNTNAP5, SRGAP2B, DSTN, GAPDH, TSPAN7, DSCAML1, CELF2, CRYM, DDX5, CACNA2D3, COX4I1, RSRP1, FAM50A, FLRT2, ERCC6L2, CSMD1, BRK1, RNASEK, PLCG2, KCNQ3, PKIB, KLC1, MAGI2, RASA1, WNK2, PKD1, KIAA0825, TMEM59L, LUC7L2, RPS11, GOLGA4, PEBP1, PAK1, ANKRD30BL, RPL21, DDX24, CFAP298, RPS9, PARK7, ATP5MC2, CHGB, TRPC5, SYNDIG1, FTL, MORF4L1, CEP126, CHCHD2, NDUFB4, ENO2, NDUFC2, RPL39, CCDC85B, MAK, CALM2, ANKUB1, ATP1B1, SKP1, BEX1, RPL10, RPL11, RPL23A, WSB1, KBTBD12, UNC5C, TTN, SYP, RNF175, CACNA1B, CALM1, RPS27A, UQCRB, NDUFV1, SHANK2, SLC24A3, KHDC1, EDF1, ATP6V1G1, SUMO2, SPSB3, STMN3, RPL15, CFL1, EID1, DYNC1LI1, PVALB, TCEAL7, RAPGEF2, GPRC5B, GPX4, RPS15A, STMN1, ZFPM2, YWHAB, RASGEF1B, RPL23, GOLGA8B, POLR2I, SLC25A4, IFNGR2, RPL24, RPS21, FTH1, GTF2IRD1, RPL32, RPL14, SLC22A17, ZBTB16, SPOCK1, RBMX, PLEKHH2, GPCPD1, SELENOW, FASTKD1, PSMD8, MORF4L2, RPL37, HOOK2, ATP6V0C, FRMD4A, PCMT1, SNAP25, PDE10A, PIK3R3, GABRA6, RPL7A, RPL13, DLG1, KDM4B, CRLF3, STMN2, EIF4A2, MYT1L, TIMP3, RAPH1, PTPRE, ATP6V0E2, CALM3, RPLP2, SLC12A5, HSPE1, ACTR2, PDE5A, TMSB4X, RPL12, CDC37, ZNF10, RBIS, SRSF3, H3-3B, ETV1, GABARAPL2, DTD1, PPM1H, GRIN2B, SEC62, PDXDC1, GNAS, SORCS1, AFF2, RPL5, ZMYM6, ATP6V0A1, RPS28, STXBP5L, RAB14, ANGPT1, RAB11A, RPL26, RPS4X, DCHS2, LPCAT4, GRM3, SIPA1L3, RPS27, RPS25, NALF1, KIRREL3, TNR, RTN1, COX8A, ACTB, RPL3, BTF3, MDGA2, PGK1, SRSF7, CIRBP, ZNF91, TUBB2A, TPI1, EEF1A1, UBC, RPS14, KCNMA1, RPS24, LSAMP, ATP5PF, XKR4, ARPP19, SEPTIN4, RPL35, GRID1, PPIA, NR3C2, GRIA4, AFF3, SCG5, SRSF5, TCERG1L, KHDRBS3, MAP1LC3A, SORCS3, KCNIP4, RPLP1, PDIA3, PTMA, YWHAQ, TNFRSF25, USP22, NDUFA1, LAMB1, RPL41, DPP6, CFAP299, RPS7, YJU2B, VPS28, SESN3, ANKHD1, CCNI, CFAP91, COX7A2, RPS6, SYN3, GRIK3, BTG1, RPL35A, RPL34, COXFA4, UBE3A, COX7C, SLC4A3, EEF1A2, FAU, PFDN5, RPS23, ADAM12, ATP5MK, RPL9

Column: pnas.2300052120.sd17.xlsx-Interneuron_II-GeneId
Caption: Dataset S17 (XLSX)  Click here for additional data file
Genes (210): BAZ2B, STMN2, ACTB, ENOX1, BOD1L1, TOMM20, GABARAPL2, EIF1, BASP1, CNTNAP5, RPL35A, ATP6AP2, NR3C1, PGP, TMEM167A, RPS21, EIF4A2, LUC7L2, SELENOW, SRP14, ANP32E, CALM1, RPS25, SRSF5, SLC3A1, ZBTB16, PWWP3A, RPL8, GALNT17, PVALB, NACA, DRC11, NDUFB8, RPS12, RPS27, DPP6, PRKN, SYNE1, RPS26, ANKUB1, RPL41, CKB, RPL5, STXBP5L, RPS27A, RPS7, LAPTM4B, NRIP3, GRID1, CD81, CCNH, MYO16, LAMB1, RPL32, ATP1A3, SLC60A2, TIMP3, CCNJL, CACNA1B, SRSF7, CRLF3, SNAP91, PDE10A, RPL11, SPCS1, RPS23, RPS4X, DST, AMMECR1, BEX4, MDH1, STMN1, PKM, ARGLU1, SYN2, HNRNPDL, PER3, ERCC6L2, NAV2, SUSD4, SORBS2, CEP126, BEX2, RPL38, RPS24, WSB1, H3-3B, RPL37A, CIRBP, CCDC88A, SEPTIN11, RPL10, RPLP2, IL3RA, STXBP5, RASA1, PNISR, ARL4C, RPL26, LPCAT4, GRK3, PRKG1, MORF4L1, GAPDH, CCDC144A, YWHAH, SEPTIN7, HSPA8, AKAP9, PCSK1N, SORCS3, CACNA2D3, PRMT1, SLC12A5, ZC3H14, HMGN1, AFF3, GABRB2, MAP1LC3A, CTNNAL1, PDE5A, DYNC2LI1, RTN4, SLC22A17, ARL6IP1, HNRNPH1, SEM1, CYCS, MACF1, COX7C, RAB11A, GRM3, SIPA1L3, BEX3, RPS28, SGTB, RPL22, NSG1, RPL28, ADARB2, CSMD1, NDFIP1, RSRP1, UQCRH, DAB1, TCHP, HSP90AB1, MMP16, MAGI2, FTH1, BEX1, ZEB1, ARL4A, FAU, HOMER3, RPL12, UBE3A, AGBL4, OPCML, NALF1, SCAPER, UQCRB, KRT222, STARD13, RPS8, ARL17B, PEBP1, SEMA5A, KIAA1549L, PTPRM, GRIK3, INPP4A, RPL6, ATP1B1, RPL7A, RGS6, THSD7B, PLCG2, SERINC1, LARGE1, COX4I1, ELAVL3, RPS15, ITM2B, SCGN, TOMM7, FRMD4A, FILIP1L, ANKRD30BL, RPL24, CALM2, DDX24, TOM1L1, KHDRBS2, RPL14, MYT1L, ARHGAP26, NALCN, TCERG1L, NBEA, ATP6V0C, RPL19, RPL21, RPL37, PCLO, SEC62, GOLGA4, HOOK2, ACTG1, MAK

Column: pnas.2300052120.sd17.xlsx-Endothelial-GeneId
Caption: Dataset S17 (XLSX)  Click here for additional data file
Genes (6): LDLRAD4, FKBP5, PLCG2, HIF3A, PITPNC1, ZBTB16

Column: pnas.2300052120.sd17.xlsx-Bergmann_Glia-GeneId
Caption: Dataset S17 (XLSX)  Click here for additional data file
Genes (110): PTPRM, PSAP, ARHGAP26, HIF3A, FKBP5, KCNQ5, LIFR, PRKX, UBB, SFXN5, CACNA1E, PEBP1, HSP90AA1, CNKSR2, ARHGEF28, SPOCK3, FRMPD4, SYNM, ST13, ALDH1L1, CSMD2, GFAP, SDC4, TENM4, ZNF704, MT3, ASIC2, TSC22D4, SMAD9, LRRTM3, FTL, CDC42EP4, CRYAB, PIAS1, APOE, EIF1, MMP16, MLIP, SNTG2, PSD3, PDE3B, ZFAND5, ASPH, NRXN3, UCK2, IL6ST, HSP90AB1, TPD52L1, PLCG2, AQP4, LRRC3B, RAMP1, AFF3, KANSL1, RPH3A, DST, PPP1R1B, TIMP4, PLCB1, WFDC1, MKLN1, STK33, LDB2, GRM5, ATP1A2, CLU, FMR1, LIN7A, PHYHD1, HILPDA, CEP85L, DGKE, GPC6, CIT, STOM, PTPRJ, SLC13A3, DLC1, ZBTB16, S100B, SPARC, TUBA1A, MERTK, SCN3A, ABCA6, CNN3, PRUNE2, PATJ, XYLT1, MGAT4C, RGCC, RBFOX1, SEPTIN4, TMT1A, UBC, MMD2, RBMS3, PIK3C2A, SIPA1L1, PDZD2, ARHGAP6, VWC2L, COX5B, PLD5, HSPB1, COLGALT2, PRKG1, DCLK1, LGALS3, ENO1

Column: pnas.2300052120.sd17.xlsx-Astrocyte-GeneId
Caption: Dataset S17 (XLSX)  Click here for additional data file
Genes (45): ADAMTS17, DKK3, SERPINA3, TPD52L1, CIRBP, GMPR, SHISA9, CEBPD, RPL37, COL16A1, ZFP36L1, RPS27, CCDC141, PLCG2, ETNPPL, CALM2, NRBP2, CACNA1C, PAGR1, UBC, DDIT4, HSPA1A, ARL17B, CKB, HSPA1B, CACNB2, MT2A, MROH7, ID2, APOE, EFEMP1, MT1E, RHOB, DSCAM, ITPRID1, QTRT1, KIAA0930, GRM3, SPPL2B, NKAIN3, ATP5ME, BNC2, SCN1A, CACNA2D3, PAMR1

Column: pnas.2300052120.sd05.xlsx-Astro-GeneId
Caption: Dataset S05 (XLSX)  Click here for additional data file
Genes (157): UBC, HIPK3, KCTD1, RPL10, MECP2, DSCAM, DIPK2A, POLR2J3, CPEB2, MED13L, GFAP, DTNA, ATP2B2, LRMDA, RGS2, EFEMP1, NFASC, HPSE2, CEBPD, DDIT4, KDM4C, DKK3, PIAS1, MMD2, OSMR, ANKRD17, SNRNP70, NAA11, JUN, SRSF5, RFX3, PTPRT, IMMP2L, FKBP5, LRRTM4, SPPL2B, RPL37, ACADVL, RHOB, ITGA9, LCNL1, SND1, ADAMTS17, PLCG2, SOX2, KCNT2, GPR75-ASB3, PTGDS, EEF1A1, JUNB, JUND, TASOR, HHATL, RELCH, ACSS3, SSBP2, SERPINA3, APOE, RPS13, GLYATL2, RPS27, MTSS2, ARHGAP6, CTSH, ROBO2, PAMR1, IFI16, PLXNB1, RBAK-RBAKDN, SEPTIN4, BAMBI, ATP5ME, SPATA13, HSPA1A, PFKFB3, ADAMTSL1, HSP90AA1, GRM3, CAMK2G, ECHDC2, TAFA5, NDRG2, ELF2, SYNE1, TAOK3, MLIP, SCN1A, CACNA1C, GOLGA8B, DBI, PPP1R3C, MROH7, GAS7, SEPTIN7, KCNQ5, RAP1A, TTC4, ZNF708, TPTEP2-CSNK1E, CSMD2, CALM2, KIAA0930, KNDC1, HSPA1B, TRIM9, FGF14, MGST1, RPL38, MRTFA, TPST1, EEF1D, CKB, MT3, TPD52L1, CACNA2D3, CACNB2, IDI1, AOPEP, ZFP36L2, LRRC7, TASOR2, SHISA9, RASD1, H3-3B, ID2, BNC2, ZFP36L1, DENND4A, GAPDH, PDE4D, SLC25A48, PTPRZ1, ARHGEF10, KREMEN1, ST3GAL6, CHL1, ITPRID1, LAMA2, TNR, NKAIN3, RPL32, SRP14, FOS, MKLN1, NCAM2, QTRT1, RPL21, DAAM2, DOP1A, FGFR3, ACSS1, SLC10A7, NOL4, HES1, COL16A1, ASPH, ARL17B

Column: pnas.2300052120.sd05.xlsx-BergGlia-GeneId
Caption: Dataset S05 (XLSX)  Click here for additional data file
Genes (162): RGCC, TUBB2A, TPI1, XYLT1, TPD52L1, KCNMA1, CNKSR2, DPYSL2, PRXL2A, CD44, SFXN5, PEBP1, ACTG1, NCALD, LGR6, FTL, PRKX, TAFA5, ABCA6, CNN3, HIF3A, LRRC3B, TIMP4, ARHGEF28, GJA1, PWWP3A, TPTEP2-CSNK1E, SIPA1L1, UBC, PDZD2, CDC42EP4, WFDC1, UBB, MMP16, ASIC2, ENHO, PRUNE2, CSRP1, CSMD2, SEC14L1, DGKE, HSP90AB1, DCLK1, LIFR, CIT, GPC6, AFF3, TUBA1A, MERTK, SMAD9, HSD17B12, MARCKS, ARHGAP6, HIP1, PIK3C2A, ST13, APOLD1, SLC13A3, ELMO1, ZFAND5, ASPH, ATP1A2, LRRTM3, KCNQ5, AQP4, CEP85L, SYNM, RBFOX1, PATJ, SCN3A, HES5, FKBP5, LDB2, MT3, SELENOW, CD81, MGAT4C, SOX9, CST3, BNIP3, RPH3A, STK33, ALDOC, PTPRJ, MT2A, SNTG2, GRIK4, ARHGAP26, AOPEP, CLU, PTPRM, EIF1, DDIT4, GPR75-ASB3, ACTB, FSHR, KLF9, FRMPD4, SEPTIN7, PSD3, PHYHD1, TUBB2B, GFAP, ROBO2, ENO1, TMT1A, TSC22D4, SEPTIN4, TENM4, ALDH1L1, COX5B, CACNA1E, PLD5, GAPDH, HSPB1, ABLIM1, UCK2, ZBTB16, PRKG1, TSC22D1, RBMS3, POLR2J3, S100B, TXNIP, LGALS3, PPP1R1B, ZNF704, HILPDA, FMR1, CRYAB, CALN1, MMD2, MARCKSL1, SDC4, MRTFA, ITGB4, LHCGR, GRM5, IL6ST, SPOCK3, PDE3B, APOE, DST, PIAS1, VWC2L, PLCG2, RAMP1, STOM, COLGALT2, MKLN1, LIN7A, ATP1B2, GLUL, PSAP, NRXN3, KANSL1, SPARC, MLIP, CADM1, MTSS2, DLC1, HSP90AA1

Column: pnas.2300052120.sd05.xlsx-Interneu-GeneId
Caption: Dataset S05 (XLSX)  Click here for additional data file
Genes (406): KCNMA1, SUMO2, ESRRG, STPG2, MDGA2, CALM2, TIMP3, PTMS, COXFA4, BRK1, ZNF423, VSNL1, RPL36A, RPL10A, SEM1, MRTFA, NOS1AP, GRIN2B, SRGAP2B, SLC4A3, PPDPF, UQCR10, RASA1, ZBTB20, WNK2, KIRREL3, KCNK1, KHDRBS3, CFAP299, NTRK2, PPM1H, TAFA2, LSAMP, GRIA4, MAGI2, LPCAT4, PAK1, NDUFC1, RAPH1, LAMB1, CYCS, PSMD8, KCNIP4, YWHAQ, SLC22A17, GOLGA8B, PAM, CEP126, GALNTL6, PLCG2, POLR2J3, LRRC4C, SEC62, CDC42, TAFA5, RPS21, RPS11, ACTR2, DPP6, SEPTIN7, SRP14, KHDRBS2, SLC60A2, SYN3, NALF1, FLRT2, SYN2, BTG1, RPS27, PWWP3A, ATP6V0B, ZFPM2, SPOCK1, MTMR4, PDE9A, CELF2, SORCS1, TMSB4X, COX8A, BEX4, KDM4B, CDC37, SELENOW, GRM3, RPL35, EPHA3, MYO16, RPS15A, RPL19, BTF3, DSCAML1, FAU, ATP6V1G2, NDUFC2, SCGN, CALM3, RPS28, SEZ6L2, ERLEC1, MYT1L, RPL5, SOD1, ARHGAP26, NDUFB4, SNAP91, RPS9, LARGE1, RPS27A, C9orf72, PVALB, RPL8, RPS25, INPP4A, MORF4L1, HINT1, SORCS3, TMA7, AOPEP, NDUFA1, GABRD, XKR4, GNAS, CACNA1B, CCDC88A, ATP6V0A1, TRPC5, SESN3, EDF1, GALNT18, ZNF10, ASB3, EEF1A2, GTF2IRD1, HSPE1, RAB11A, HSP90AB1, CHCHD2, SHANK2, ATP5F1E, YWHAH, RPL37A, TASOR2, ANKRD11, DDX5, GPX4, RPS15, SIPA1L3, TUBB3, UQCRB, TNR, DTD1, SRSF7, HMGN1, PDE5A, CIRBP, LDHA, SLC25A4, MMP16, PEBP1, PDIA3, ZBTB16, SHISA6, RELCH, NDUFB2, AFF3, RPS4X, RPS14, RPS23, STXBP5, CACNA2D3, ELAVL3, RPLP2, POLR2I, CERT1, DIPK2A, HS6ST2, FILIP1L, ZNF91, COX4I1, HOMER3, RPL24, GRIK3, RPL37, GAPDH, PACRG, RPS24, GOLGA4, CALM1, H3-3B, PRKN, ABTB3, RPL32, RPL21, MPPED2, ZRANB2, GABRA6, FNIP1, DOP1A, RPL29, SERBP1, RPL23, TCEAL7, NDUFS5, ATP6V0C, TLE5, RPL7, PGP, DNAH14, ARHGAP32, ARGLU1, RPL7A, SKP1, KIRREL1, EEF1G, TPI1, RSRP1, ZMYM6, DYNC1LI1, RPS26, EIF4A2, RBMX, EID1, CKB, WSB1, PLEKHO1, STMN3, HNRNPA2B1, DRC11, CEP290, GRK3, TSPAN7, BEX3, LRFN5, DDX24, HOOK2, RGS6, RPL38, RPL22, PLEKHH2, PFDN5, ATP5MC2, SYP, RPS6KA3, ATP5MK, RPS12, CCDC85B, SEPTIN4, PPIA, TTN, AGBL4, DIPK1A, TCEAL2, YJU2B, ATP5PF, RPL30, RPS18, RPL18A, RPL26, RPL15, ANKUB1, SPSB3, MEGF10, TCF25, RPS3A, STMN2, HNRNPH1, CRLF3, VPS28, KLC1, RPL13, PARK7, STMN1, CRPPA, GABARAP, RPS8, CFL1, NR3C2, ANKHD1, FAM50A, RORA, COX7C, SEMA3E, RPL12, NBEA, ARPP19, KBTBD12, ACTB, SCG5, RPL13A, SLC12A5, GUCY1A2, ANKRD30BL, SLC24A3, INPP4B, ETV1, RPL41, MORF4L2, RPL11, ATP6V0E2, RBIS, FRMD4A, RPL34, CNTNAP5, TMEM63C, COX5B, CLSTN2, ATP6V1G1, PRDX2, HSPA8, PIK3R3, PKD1, EEF1A1, CFAP298, RTN4, C18orf32, CRYM, RPL35A, NACA, FTL, RPLP1, CHGB, IFNGR2, BEX2, CFAP91, PCMT1, TNFRSF25, PKM, AFF2, RAPGEF2, SNAP25, RAB14, NDUFA13, MRTFB, TPT1, SHISA8, RPL39, PGK1, MAK, UBE3A, GRID2, RPL3, LUC7L2, PTPRT, KIAA0825, LONRF3, GOLGA8A, FTH1, SCLT1, FAM107B, CCNI, RPS6, ATP1A3, UBA52, ANGPT1, ENO2, COX7A2, MAP1LC3A, PDXDC1, DSTN, GABARAPL2, EIF1B, NDUFB8, KHDC1, UNC5C, RPL9, RPL10, DCHS2, TSTD3P, TUBB2A, BEX1, SRSF5, FASTKD1, RASGEF1B, RNASEK, ATP1B1, ADARB2, TCERG1L, ERCC6L2, GRID1, STXBP5L, EIF1, CALR, KCNQ3, RPL14, RPL23A, RPS13, RPL6, DLGAP1, SARAF, GPCPD1, RAPGEF6, RPL17, TMEM59L, CRADD, CSMD1, USP22, RPS7, RPL28, RNF175, PDE10A, ADAM12, PKIB, PTMA, UBC, NDUFV1, SYNDIG1

Column: pnas.2300052120.sd05.xlsx-Interneu_II-GeneId
Caption: Dataset S05 (XLSX)  Click here for additional data file
Genes (240): ARL6IP1, SUSD4, RELCH, ATP6AP2, NSG1, DST, GAPDH, LPCAT4, RPL10, OPCML, RPS8, ATP6V0C, OGA, NTRK3, LAPTM4B, FAU, BEX2, CCNH, RASA1, LARGE1, SLC12A5, CTNNAL1, RPL14, RPS7, HSPA8, LAMB1, RPL5, MAGI2, STXBP5, RSRP1, PCSK1N, RPS28, HOOK2, DOP1A, CALM1, GRID1, SELENOW, BEX3, PRKN, SLC22A17, BEX4, CEP126, EIF4A2, KIAA1549L, NRIP3, SCGN, RPL24, KRT222, RPS15, RPL8, ARL15, GABARAPL2, AMMECR1, DYNC2LI1, ANKRD36, CCDC88A, NDFIP1, RPS12, PNISR, PTPRM, RPLP2, RPL37A, NBEA, NALCN, PCNX2, PRMT1, SYNE1, PCLO, STXBP5L, ANP32E, TOMM7, HNRNPDL, MYT1L, GRM3, MYO16, SLC3A1, PKM, ZEB1, HSP90AB1, TCERG1L, SEPTIN7, RPL19, RPS26, MRTFA, TMEM167A, COX4I1, SLC60A2, DRC11, MORF4L1, ZFPM2, RELN, UQCRH, ANKRD30BL, THSD7B, WSB1, UQCRB, PWWP3A, RPL37, BEX1, PER3, GRIP1, TASOR, FRMD4A, NACA, ATP1A3, MAP1LC3A, PAK5, RPL35A, BASP1, PLCG2, EIF1, RPL12, SEC62, PEBP1, SCAPER, ENOX1, CNTNAP5, RPL32, RPS23, MACF1, ZC3H14, ADARB2, RPS27, MAK, BAZ2B, CSMD1, RAB11A, PVALB, RPL7A, SIPA1L3, ZBTB16, SRSF7, KHDRBS2, SPCS1, SEPTIN11, ARHGAP26, STMN1, AKAP9, NAV2, DDX24, UBE3A, RPS4X, GRIK3, SORBS2, SGTB, RPL28, COX7C, PDE5A, DAB1, MDH1, RTN4, STMN2, CCNJL, STARD13, RPL38, TASOR2, RPL22, AFF3, PDE10A, AGBL4, STPG2, TOM1L1, SRSF5, NRG3, KCNB2, RPL6, ITM2B, ELAVL3, HOMER3, SEMA5A, CRLF3, GRK3, IL3RA, RPL11, TAFA2, CD81, RPS27A, FILIP1L, PATJ, CYCS, CACNA2D3, BOD1L1, CFAP299, ZBTB20, GABRB2, ACTB, RGS6, TOMM20, NDUFB8, SYN2, ACTG1, SEM1, RPL26, TCHP, SERINC1, EYS, TIMP3, RPL41, ARGLU1, CIRBP, DPP6, NALF1, SNAP91, CKB, FTH1, CCDC144A, SRP14, ATP1B1, ARL17B, RPS25, ANKUB1, SORCS3, HMGN1, NR3C1, TUT4, RPS21, RPL21, GALNT17, RPS24, ITPRID2, MMP16, GRIA4, ARL4A, CACNA1B, ARL4C, HNRNPH1, NTNG1, AFDN, PGP, PRKG1, CRPPA, GOLGA4, H3-3B, INPP4A, AOPEP, CALM2, YWHAH, ERCC6L2, LUC7L2, KCNQ5

Column: pnas.2300052120.sd05.xlsx-Micro-GeneId
Caption: Dataset S05 (XLSX)  Click here for additional data file
Genes (76): CD74, APEX1, ERC2, P2RY12, RAB33B, MICOS10, TPRG1, FAM13A, ZBTB16, CD163, KIF26B, CLEC7A, P2RY13, SSH2, PRKN, HLA-DRB5, TPTEP2-CSNK1E, LPAR1, ZNF506, SLC11A1, FKBP5, BHLHE41, TLR2, CTNND1, TENT2, CELF2, SOCS6, TBC1D14, ITGAX, PCNX2, MED12L, NLRP1, TANC1, ACSL1, STEAP1B, TMEM163, FHIT, KCNMB1, GPCPD1, ARMH3, KCNMA1, OGA, MAP3K8, JAZF1, TBC1D8, SLC71A1, RGS1, FYB1, DENND3, DPYD, RUNX1, CX3CR1, DLEU7, WASHC4, BCO2, PRKCB, SLA, ITM2B, PRDM11, CEBPD, GPR34, ARGLU1, PWWP3A, NSD3, LRMDA, SCIN, TUT4, COP1, TBC1D4, LRRC8C, ARHGAP26, SLC1A3, LST1, GLDN, NIBAN1, TSC22D3

Column: pnas.2300052120.sd05.xlsx-Oligo-GeneId
Caption: Dataset S05 (XLSX)  Click here for additional data file
Genes (81): ZBTB16, AZGP1, KLF9, DPYSL5, GIPC1, CLDN11, UGT8, GRID2, ATXN1, PI16, ANKUB1, CIRBP, CPEB1, IKZF2, RFFL, PNISR, BCL2, KCNMA1, DBNDD2, CCNH, TMEFF1, TASOR, PALM2AKAP2, KCNMB4, DIPK1A, RABGEF1, SLC25A48, BBS2, MRTFA, CAPN3, EFHD1, SPOCK1, LUC7L2, ERBIN, DPYD, SELENOP, SPATA22, TMEM132C, FKBP5, MT3, FIGN, CNTNAP4, POLR2F, TESK2, ADAMTS18, PDE1A, GRIN2A, RASSF4, BCKDHB, KIRREL3, NDRG1, SVEP1, TVP23C, ZNF652, PLCG2, NCAM2, LPAR1, NTM, ZFYVE16, FRMD4A, SGK1, SEPTIN7, SEPTIN4, TPTEP2-CSNK1E, CERT1, PLAAT3, RTN4, RGCC, ITGB8, GRIA3, SEM1, SGCD, AOPEP, ZDHHC20, GRAMD2B, PIP4K2A, FMNL2, ASPA, CERCAM, TMT1A, ABCA6

Column: pnas.2300052120.sd05.xlsx-OPC-GeneId
Caption: Dataset S05 (XLSX)  Click here for additional data file
Genes (26): PTPRD, ATRNL1, SGCZ, LRRC7, RALYL, KLRC2, TAFA1, KCNAB1, PARD3, HLA-C, PHYHIPL, RELCH, HLA-A, PDK4, ATP1A2, MT1M, NCOA1, LIFR, BCL6, PLCG2, KAT2B, DGKG, SLAIN1, APOD, B2M, PDE10A

Column: pnas.2300052120.sd14.xlsx-OPC-GeneId
Caption: Dataset S14 (XLSX)  Click here for additional data file
Genes (158): MGLL, SEL1L3, DOCK5, COL5A3, CNTN3, DGKG, LHFPL6, GPC5, PLAAT1, KAT2B, VPS35L, SGMS1, SPON1, ARHGEF6, SLC1A3, PCNX1, PLEKHH2, SEMA6D, PLCG2, PARD3, SLC60A2, GPR158, PSD3, CRISPLD2, MEGF11, PCDH15, SHOC1, EDNRB, TENT2, FOXO1, PDE8B, UNC13C, FGF12, STK3, HIF3A, PRKN, ALK, OGA, CHRM3, ERBIN, BRINP1, PARP9, TNKS, NKAIN3, SAMHD1, BABAM2, OPHN1, PARP14, PTPRO, NCALD, CASK, PHACTR3, VCAN, SPOCK1, STX16, PHYHIPL, LUC7L2, ARMH4, UGDH, FBLN2, NUP42, PHACTR1, TMEM132C, CTXND1, PCNX2, FKBP5, NELL1, CACNG4, GPC6, SPATA6, ZFPM2, RAPGEF6, PACC1, GHR, LARGE1, KCNH5, DNAH11, PREX2, SLC35F3, COP1, SPART, NRCAM, BCR, LDLRAD4, BCL6, CCNH, HLA-A, CHD2, RASSF4, SLC16A10, PAK5, CNTNAP2, POU6F2, NSD2, PTN, TPST1, SEMA3E, GRIA4, TNNI3K, ZBTB16, ITM2C, SAMTOR, MKLN1, LIFR, DLGAP1, SHC3, TSHZ2, LRMDA, CA8, TUT4, TAOK3, APOE, ASIC2, SGK3, AFDN, PTPRT, TAFA1, MIGA1, PARD3B, ARL4A, NECTIN3, SLC24A2, TMEM196, INSYN2A, SGCZ, PRICKLE1, FMNL3, NSD3, PLPP4, BICRAL, MOB3B, KLRC3, GRAMD2B, NEXMIF, ADAMTS17, GPNMB, MTSS2, NCKAP5, NSG2, KLF12, CYRIB, STAT1, IGSF9B, PCNX4, IFI44, BEST3, TOGARAM1, MMD2, MTREX, TIAM1, HLA-C, CDH19, KCNMB2, LRRN1, TAFA2, CPLANE1, ZZZ3, C2orf72

Column: pnas.2300052120.sd14.xlsx-OL_I-GeneId
Caption: Dataset S14 (XLSX)  Click here for additional data file
Genes (976): YPEL2, TMEM132B, NKAIN3, PIK3R1, GOLGA4, ST6GALNAC5, PRP4K, FKBP5, NXPE3, ADAMTS17, IGSF11, GLIS3, GABRB3, PIGU, PAK3, ZNF37A, ANK2, CLDND1, CPOX, GNAQ, FAM124A, IL1RAPL1, N4BP2L2, TACC1, NALCN, GRIK1, STRBP, STRN, CORO2B, SFMBT2, UNC5C, FAM184A, TPD52L1, RORA, CDC42BPB, SHROOM3, GABRA2, SYT16, CEP290, STOX2, ARAP2, OSBP2, HECW1, TMEM98, UNC79, GABRB1, FRMD5, ELAVL3, THSD7A, SNX29, SGMS1, PDE7A, GABBR2, AMD1, ENOSF1, ASAP1, LRIG1, CCP110, ZNF146, TMEM63A, SEPTIN7, PRKCE, PCGF5, OSBPL1A, SRGAP2, SRPK2, APP, ARID4B, PRKACB, CABLES1, TAF1, PPIG, ADCY2, GALNT17, LGR5, GSN, ARFGEF3, CHN2, MAP4K4, CD22, MAST3, SLC6A1, NAPEPLD, MTMR2, ANLN, FAM228B, UBE2R2, GJA1, PLAAT3, TCF7L2, LDB3, ANK3, MGAT4C, RPS6KA5, DPYSL2, PLPP3, SEC14L5, SORL1, SLC4A8, CDK17, NETO1, NIPBL, AMBRA1, C1orf21, PID1, MAP1B, CACNA1D, ITSN1, XKR6, ANKRD36, USP48, COL4A5, NCBP3, BRINP3, LDLRAD4, ST6GAL1, PRKN, DCLK2, UTRN, SPTLC2, SAMD4A, NTRK2, ANKRD28, GRM7, GRIN2B, ZNF365, KLHL4, ADD1, KCNJ3, CPEB4, FER, RIF1, ENOX2, HDAC9, SLC24A2, SYN2, SMURF1, SAMD12, FAR1, DPYSL5, INSR, GREM1, GAB1, ARHGEF26, PTK2, KCTD16, BPTF, TMEM178B, PRRC2C, ASIC2, ZNF804A, ZEB2, EDIL3, DYSF, MCTP1, LUC7L3, ARHGAP31, PLCL1, BASP1, KIAA1217, ADAM10, EVA1C, SLC5A11, APLP1, RBFOX2, GRM3, RALGDS, PREX2, PLP1, SYNE1, KLHL3, COL11A1, ACSL1, RPS6KA2, RAB30, CREG2, CDH9, BBS9, SLC39A11, KLHL2, DDX17, SLCO1A2, BOD1L1, SPP1, NAV2, ZDHHC20, INSYN2B, GALNT13, ABLIM1, GABRG3, STK39, NFIA, RFX3, SVIP, PSME4, CAMK2G, ADIPOR2, DOCK9, KIF19, MYO9B, DIPK2A, TMEM144, ACSL6, CSNK1E, MET, FYN, SPPL3, ACTN4, RTTN, SLC12A2, PCLO, NIPAL3, KCTD3, SSBP3, VPS35L, VAMP2, ACYP2, NLGN4Y, HSP90AA1, SEMA4D, SATB2, ATP13A4, QTMAN, KCNMB4, CHL1, PDE1C, ZFYVE16, KCNH8, CRB1, ANKRD18A, STK33, NEK3, SLC25A13, KCTD7, CPM, PPP1R12B, UTY, NKAIN2, SRGAP3, MEIS2, CNTN2, MAPK10, LRRC7, GOLGB1, CPEB1, ERBIN, RASGRF2, TSPAN5, KCNB2, PPP1R16B, BMP2K, ZNF638, ZNF706, EGFR, SBF2, ATP1A2, USP47, AQP4, CACHD1, CCDC82, USP54, TNIK, SORBS2, OSBPL3, ARMH4, SCARB2, CEP85L, SH3GL3, FOLH1, COLGALT2, SORCS1, SMARCA2, EXOC6B, GALNTL6, PKD2, SLC13A3, ARNT2, WDPCP, NFAT5, NECAB1, RERG, SLC22A15, MYO1D, PTPRT, PRUNE2, NRG3, PALM2AKAP2, RTN4, DAB1, EEPD1, ARID5B, STARD9, FAM13B, GAS7, HHIP, TLE4, VRK2, MYO5A, NPAS3, AGBL4, ATL1, POGZ, SAMD4B, LRRC1, HECW2, PALS1, ATG13, TMEM165, DEPTOR, HID1, ITGA2, TAFA1, LMF1, MACROD2, RICTOR, SOBP, DNM2, GPRC5B, LRP1, TUBA1A, TRIO, MICAL3, DCC, SETD2, TTLL11, ITPRID2, GLI3, ALDH1A1, UVRAG, BMPR1B, DYNC1LI2, KMT2A, KCNT2, TMTC2, FANCL, KIF13B, PTPRN2, CDH12, ARHGEF12, NDE1, CORO1C, PLXNA4, ATXN1, HP1BP3, SPON1, RBL2, L3MBTL4, TRPM6, HBS1L, VMP1, PTN, ASPA, DSCAML1, STXBP5L, UBE2E2, SPEN, ATP11A, RBPJ, HIVEP1, ITSN2, PER3, MOB3B, EFHD1, UBE3A, KNOP1, FARP1, LSS, ADGRV1, GPC6, JARID2, MSI2, ARHGAP21, PTPRE, ZNF708, KIF26B, UST, CACNA2D3, EPHB1, ITPR2, PICALM, HCN1, TBC1D12, PTMA, SLC4A4, ARHGEF37, TARS3, SLC22A23, RFX4, CLIP2, PRKCZ, PDE3A, NFASC, GRIA1, KLF12, NHSL1, NXPH1, OSBPL9, DAPK2, BCAS3, LHFPL3, MON2, PRKG1, CNOT2, NEO1, AMOTL2, NFIB, UNC80, ZNF652, TRPM3, RETREG1, ZBED5, USP32, MYRF, PEX5L, APC, CDH2, ADGRL3, DAAM2, DYNC1I1, TMEFF2, ATM, MTMR7, NRXN1, LARGE1, TULP4, ATP11B, SH3D19, KTN1, LIPA, XYLT1, INTU, LRFN5, SCN1A, OTUD7A, SNTG1, SORBS1, FAM13C, AFDN, NUCKS1, ADGRL2, ZDHHC11B, PITPNC1, SGCD, ZEB1, SHISA9, TNS3, TTLL7, C10orf90, AK5, NCAM1, SLC24A3, PPP4R2, PLA2G4C, MAP7, LRP1B, NUAK1, CDC14B, MAGEC3, PREX1, ZC3H13, REV3L, NLK, SLC25A12, PIEZO2, ZNF280D, TTC28, SON, OLFM2, ZMYND8, FA2H, MTSS1, TUT4, FNBP1, SLC6A15, DTNA, ATG4C, TMEM64, NPC1, RFC1, PPP1R14A, PXK, GAB2, KIRREL3, ETV5, ABI2, ZBTB16, SLC44A5, FBXL5, NEBL, SYTL2, KCNH1, ENPP2, MAPRE2, DDAH1, ATP2B1, OPHN1, ITM2B, PHACTR4, SYNPR, BTBD3, PARD3B, PTPRZ1, MPDZ, PAQR8, CLK1, TNRC6A, GLUL, KCND2, CERS6, PPM1H, KLF9, COBL, RBMS3, RCAN2, ENOX1, SV2B, LANCL1, APBB2, SSH2, WLS, ELMO1, MAN2A1, MTURN, RAD50, SORT1, ECPAS, LRP2, TMEM108, XKR4, MMD2, VCAN, RBFOX1, CACNA1A, LPP, FRYL, SPECC1, AKAP13, SEZ6L, GLUD1, AGTPBP1, KCNC2, BBX, SLF2, KIAA0930, PTPRG, HTRA1, ELL2, RAP1GDS1, EXT1, MERTK, MMP16, CCDC122, QDPR, GALNT11, SPOCK1, HPSE2, SLC35D2, RNF144A, AKAP6, NTM, HNRNPDL, PDZRN4, CKB, ARHGAP24, RAPGEF5, PPP2R2A, MLH3, RNF220, DGKG, PHIP, CADM1, ARHGAP5, ADARB2, PHACTR1, KAT6B, SPIRE1, TAOK3, SNX30, CPPED1, ZC3H11A, RAB11A, PRR5L, PHF3, ST18, PPP1R12A, CDH19, MCC, DENND1A, PTPRD, RBM48, UGT8, SGCZ, MAP1A, ATP8A1, SCAPER, STXBP5, PAMR1, PLCG2, IQCJ-SCHIP1, DIP2C, TAOK1, ADCY8, SRRM1, ADSS2, GPM6A, GOLIM4, CSGALNACT1, ZNRF3, MFSD6, ST6GALNAC3, ZNF644, PAXBP1, CEP85, NELL1, RHOU, SEPTIN4, PDE10A, RGS20, SHTN1, HIPK2, FNIP2, PPM1B, GRB10, RALGAPA1, SRCIN1, ELOVL7, CDC42BPA, PTPN11, SEMA3C, SECISBP2L, SEMA5A, LMTK1, CCDC138, CCSAP, CARMIL1, GPC5, CRTC3, PPP1R9A, ITCH, ROBO2, DLG2, CPE, JAKMIP3, MAML2, CEP350, SLC4A10, CXCL14, BRMS1L, NCOA1, KIF5C, AMER2, FBN1, CTNNA2, SEPTIN8, PDZRN3, ADAMTSL3, LRRC63, GRIP1, CDK5RAP2, TNR, SRRM4, BCL2L1, LRRC4C, KMT2E, DOCK4, RASGRP3, CCDC88A, C12orf76, MARCHF1, CDH18, SORCS3, KCNIP1, SYNJ2, LAMP2, PPFIBP1, CDK18, PIP4K2A, TF, BRINP1, PRICKLE2, JAM3, ATP1B2, KIF6, EML2, RASAL2, CELF4, SPARCL1, KCNIP4, LRMDA, KIAA0232, BACE1, FRY, RAPGEF4, ABCA2, MAL, CHD9, B3GAT1, ST7, GRID2, SMYD3, CNTRL, AHCYL2, AKAP9, EIF5B, CST3, RANBP3L, NSMCE2, MEGF9, NEMF, DYNLRB1, CERCAM, PTBP2, NCALD, NR3C2, GLDN, HIVEP3, FAM107B, FMN2, LGI1, TYRO3, MVB12B, FOXP1, UBE4B, PCSK6, PBX1, CCSER1, RUFY2, ZNF385D, SERPINE2, MAPT, GNG7, NINJ2, DYNC1I2, RERE, MAPK4, MXI1, SESTD1, DLG1, CACNA1C, LINGO2, TRPS1, TBC1D2, IQGAP1, ACAP2, AUH, GPBP1, AFF4, CRLF3, STAT2, TMEM87A, FOXN3, LPGAT1, ZDHHC11, IQCK, LRRFIP2, FUT8, LRRC8B, NDRG1, BNIP3L, CNTNAP4, GRID1, MOG, PDE1A, QKI, SGK1, AGPAT4, MPHOSPH8, CHRM3, MOBP, BCAN, CACNA2D1, ELF2, ARHGEF7, FLRT2, MAST4, SHROOM4, MBNL2, WNK1, SCG3, PTPRK, NCOR1, RAB3C, DOCK5, FAM171B, ERBB4, CLASP2, ESRRG, EVI2A, CLMN, HS3ST5, INPP5A, CYTH1, ZC3H6, ANAPC5, AHCYL1, FSTL5, AFMID, CLDN11, AMPD3, NFIX, NRDC, GABRB2, TPD52, GPM6B, CPNE2, KAZN, CLIP4, TRIM9, ZZZ3, CEP170, PKP4, BICD1, OTUD7B, DPYD, ZNF536, ZBTB38, ZNF704, IWS1, AIDA, DPP6, PLD1, FTCDNL1, SRSF11, VGLL4, NSD3, LIMCH1, MYO18A, MYT1L, RSRC1, MAP3K5, MCF2L2, TRAK1, GNAS, ADAM12, ATP10B, ANKRD12, ANKRD36C, PLXDC2, ADCY5, TNKS, SLC44A1, SEMA6A, CNDP1, PCDH15, TTC7A, GNAI1, SLK, PDE7B, CACNB2, MBP, SH3PXD2A, MAPK14, NCOA7, RDX, SLC7A11, PARD3, P2RX7, SLCO1C1, LRRC3B, NTRK3, CNP, PACS2, MYO1E, ZKSCAN1, SNCA, PLEKHH2, MTUS2, MAG, FUT9, MGA, FRMD4B, NT5DC1, ABI1, AGAP1, ABCA8, LSAMP, SOX5, SCN2A, SOX6, LHFPL6, SH3TC2, ANKIB1, STON2, PCSK5, SLCO3A1, NDFIP2, SLC35F1, SLAIN1, SLC2A13, PHC3, ARHGAP32, PLEKHH1, ACER3, BIN1, GRM5, BCAS1, ELAPOR2, ASTN2, RBBP6, GALNT15, RYR3, TRAPPC10, APOE, UACA, CTNNA3, CDK6, ZNF98, KLHL32, CRYBG3, DSCAM, GRAMD2B, AOPEP, PALLD, DAAM1, LUZP2, TNRC6C, DICER1, FBXL17, RYR2, TSPAN3, CA10, SLC1A2, JAKMIP2, CALD1, PTPN13, PLEKHA1, SLC38A2, STMN1, ROCK2, TRIM2, PRKCA, NOVA1, DNAJC6, WASF3, CREB5, CMIP, MAP2, GPR137C, RNF13, GPR158, CLU, ZHX3, SLC1A3, DUSP16, SFXN5, RHOBTB1, CTNND2, ASPH, PCM1, GNA14, KIAA1549L, NKTR, RNF130, SVEP1, MAP4K5, FBXO32, YWHAQ, POLR2F, ZNF451, GRIK2, NBEA, RILPL1, ATP2B2, FAF1, RAB11FIP4, EPS15, RAB40B, CNTN5, COL5A3, SRRM2, CHST11, DDX46, TJP1, SMURF2, ATP2C1, RYBP

Column: pnas.2300052120.sd14.xlsx-Neu_NTNG2-GeneId
Caption: Dataset S14 (XLSX)  Click here for additional data file
Genes (99): CTNNAL1, OTUD7A, PLEKHM3, ANKMY2, WSB1, SHPK, CCSER1, GABRG3, KANSL3, BMERB1, LRRTM3, CNTN6, CELF2, SETBP1, OGFR, ARL6IP5, KANSL1, GLYR1, CDC14B, STXBP5L, SEPTIN2, ATP2C1, RPS6KA1, TRPC5, RAP1GAP2, FAM53B, OCIAD1, TASOR2, NKAIN2, DIPK2A, MRTFB, HDGFL2, RIMS1, ZNF875, RAD50, DOP1A, NGRN, PRKCE, NALF1, EPHX4, CERT1, RNF150, ARMCX5-GPRASP2, SEPTIN7, PWWP3A, NPHP3, CNTNAP2, DLG2, DTNA, GEMIN5, MEF2A, R3HDM2, SRSF5, TMSB4X, TMEM178B, ART3, GCNT4, NR3C1, GNAQ, ADCY2, PLCG2, IFT80, PALM2AKAP2, RNF144A, PRKCB, NELL1, VAMP3, CDC40, MAGI1, ZNF284, RELCH, LARGE1, RESF1, NTRK3, ZBTB16, UBA52, MRTFA, SOBP, TAFA1, UNC79, MDGA2, NCAM1, RPS15, RAPGEF6, TASOR, CLTC, FNIP1, ADGRL2, DGKI, SEPTIN11, KCNIP2, JAM2, MTCH1, UQCRB, TRIM9, ANKHD1, DHX29, PPP3R1, NF1
